Paper: PMC13786562 (part 1 of 3)
Gene lists read by software from the paper's tables and supplementary files (Rummagene). Names were converted to human gene symbols, whatever the organism studied; row order is not kept.

Column: 12864_2026_13293_MOESM1_ESM.pdf-0-Hypoxia_24H
Genes (5): AURKA EEF1A1 EFCAB11 MAGED2 PRR13

Column: 12864_2026_13293_MOESM1_ESM.pdf-1-Hypoxia_1H
Genes (6): CD63 NCKAP1 PAPSS2 PFDN6 RPL23A RPS27L

Column: 12864_2026_13293_MOESM1_ESM.pdf-1-Hypoxia_3H
Genes (6): FTH1 NTN4 NUDT5 RPL36A TXNRD1 XPO7

Column: 12864_2026_13293_MOESM1_ESM.pdf-1-Hypoxia_24H
Genes (9): APEH CYCS DPY19L1 METRNL NTN4 RPL36A S100A16 SPCS1 TXNRD1

Column: 12864_2026_13293_MOESM2_ESM.pdf-0-Hypoxia_3H
Genes (5): ACSL4 ECI2 KDM5B MYOF SMARCAL1

Column: 12864_2026_13293_MOESM7_ESM.xlsx-06_DRIMSeq_Genes-ensgene; 12864_2026_13293_MOESM7_ESM.xlsx-06_DRIMSeq_Genes-gene_id; 12864_2026_13293_MOESM7_ESM.xlsx-06_DRIMSeq_Genes-gencode_gene_id
Genes (1078): AAAS AAGAB ABCB7 ABHD17C ABI1 ACACA ACAD10 ACADSB ACIN1 ACLY ACO1 ACTN4 ACTR3 ACVR1 ADAMTS10 ADARB1 ADCY6 ADD1 ADGRA3 ADGRG1 ADNP AFTPH AGAP1 AGPAT1 AHCYL1 AHI1 AHSA1 AIG1 AK2 AK4 AK6 AKNA AKT1S1 ALDH1A1 ALDH1L2 ALDH3A2 ALG10B ALKBH5 ALMS1 AMOT ANKEF1 ANKRD11 ANKRD36 ANKRD6 ANO10 ANP32A ANXA11 AP2B1 AP3B1 APEH APLP2 APOL2 ARF1 ARFGEF2 ARHGAP23 ARHGAP45 ARHGDIA ARHGEF2 ARHGEF28 ARHGEF3 ARHGEF9 ARID5A ARL4A ARMC5 ARRB1 ARRB2 ARRDC2 ARVCF ASAH1 ASAH2B ASB9 ASPH ATMIN ATOSB ATP11C ATP13A3 ATP1B1 ATP5MF ATP6AP2 ATP6V0A1 ATP6V0E2 ATPSCKMT ATXN3 ATXN7 AURKA AUTS2 B3GALNT1 B4GALT2 BABAM2 BACE2 BAG6 BAIAP2 BANP BCAR1 BCLAF3 BID BIRC2 BLM BOLA2B BRAF BRCA1 BRD2 BRF1 BRIP1 BROX BSDC1 BSG BZW1 C18orf54 C1D C1orf159 C2CD2 C2CD3 C5orf24 C6orf89 CA12 CABYR CACNB3 CACYBP CALM1 CALU CAMSAP2 CANT1 CAPG CAPN5 CAPRIN2 CARD8 CARHSP1 CASP3 CC2D2A CCAR1 CCAR2 CCBE1 CCDC142 CCDC15 CCDC18 CCDC25 CCDC88A CCND3 CCNJL CCNK CCNL2 CCSAP CD34 CD44 CDC42 CDK11B CDK14 CDK16 CDK17 CDK2 CDK5RAP2 CDK6 CELF1 CELF2 CELSR1 CEP68 CFP CHD4 CHD9 CHEK2 CIC CIRBP CIZ1 CLCN3 CLCN7 CLDN12 CLINT1 CLIP1 CLK1 CLN5 CLN8 CLSTN1 CLTC CMTM3 CNDP2 CNN3 CNOT6L CNOT7 CNTROB COMMD6 COMT COPZ1 COQ6 CORO1B CORO6 COX20 CPD CPNE1 CPSF1 CPT1B CRACR2B CSK CSNK1D CSNK1E CSRP1 CSTF3 CTBP1 CTDSP1 CTNNB1 CTNND1 CTNS CTSB CTSC CTSD CTSH CTSS CTSZ CUEDC1 CUL1 CUL4B CWC27 CXXC5 CYB5R3 CYBA CYCS CYLD CYRIB DBP DCAF13 DCAF7 DCP2 DDAH1 DDAH2 DDX3X DEAF1 DEDD DENND2B DENND5A DHFR DHRS7 DHX30 DIAPH1 DIMT1 DIRAS3 DISP1 DLG4 DLGAP4 DMTN DMXL2 DNAAF3 DNAJC21 DNAJC6 DNM2 DNMT1 DOCK6 DPH1 DPP3 DPY19L1 DROSHA DSE DST DUS2 DUSP6 DUT DYNC1H1 DYRK1B ECE1 EDF1 EDRF1 EEF1D EEIG1 EFCAB11 EGFL7 EHD1 EHMT2 EI24 EIF1AX EIF2A EIF3E EIF3F EIF3I EIF3L EIF4A1 EIF4E2 EIF4ENIF1 EIF4G1 EIF4G3 ELAC2 ELF2 ELOB ELOC ELP4 EMCN EML4 ENG ENO2 ENTPD1 ENTPD6 EOGT EPB41 EPB41L1 EPB41L2 EPC1 EPN1 ERBIN ERF ERG ESYT1 ETF1 ETFA ETFDH ETS2 EWSR1 EXD2 EXOC7 EXT2 FAH FAM107B FAM120C FAM13A FAM193A FAM227A FAM234A FAN1 FANCA FANCC FANCM FAS FBXL12 FBXL19 FBXO44 FBXW7 FGD4 FGFR1 FGFRL1 FHIP1B FKBP15 FLII FLNB FN1 FNIP1 FOXP1 FOXRED2 FYN G3BP1 GABARAP GANAB GAPDH GAPVD1 GAR1 GAS2L1 GATAD2A GCLC GDPD5 GEN1 GFM2 GGCX GGPS1 GIGYF2 GIPC1 GIT2 GLIS3 GNB1 GNB2 GNPDA2 GNPNAT1 GNPTG GOLGA2 GOLGA3 GOLGA4 GOSR2 GPAA1 GPBP1 GPI GPR161 GPRC5A GPSM2 GPX4 GPX8 GRK6 GSE1 GSN GSPT1 GTF2A2 GTF2I GTF2IRD2 GUCD1 H2AZ2 H3-3B HDAC6 HDAC7 HDAC8 HDGF HEATR1 HECTD1 HECTD4 HEXA HIPK1 HIPK3 HIVEP2 HLA-A HLA-B HMGA1 HNRNPA1 HNRNPA3 HNRNPAB HNRNPH1 HNRNPK HNRNPLL HNRNPUL1 HOMEZ HOOK3 HOPX HOXB3 HPS1 HPS5 HRH1 HSD11B1L HSPA5 HSPB1 HSPD1 HYAL1 HYOU1 IDH3B IER2 IFI16 IFT38 IGF2BP2 IGFBP2 IKBKE IL13RA1 ILF3 INTS3 INTS4 INTS6L IPO5 IRF1 IST1 ITCH ITGA3 ITGB4 ITPK1 ITPKB ITPR1 JADE3 JMJD1C JMJD8 KANK1 KAT5 KCNMA1 KCNMB3 KCNN3 KDM4B KDM5B KDM5C KIAA0930 KIAA1217 KIDINS220 KIF16B KIF1B KIF21B KIF22 KIF2A KIF3C KLC1 KLHL24 KPNA2 KRT8 LAMA4 LAS1L LEMD2 LENG8 LEPR LIG4 LIMS2 LMAN2 LMNA LRCH3 LRCH4 LRFN4 LRIG3 LRP8 LRRC32 LRRC37A LRRC41 LRRFIP1 LSM5 LTAP1 LYRM1 LYSMD4 LYVE1 MAFG MAGED2 MAN1B1 MAN2B2 MANSC1 MAP1A MAP3K20 MAP3K4 MAP3K7CL MAP4 MAP4K3 MAP7D1 MAPK14 MAPK3 MAPK8IP3 MARK2 MARK3 MAST4 MATN2 MATR3 MAZ MBD1 MBD3 MBNL1 MBTD1 MCCC2 MCM3AP MCM5 MCM7 MCM8 MCPH1 MDK ME2 MED13L MED16 MED21 MELK MEPCE MFGE8 MFN2 MGA MGAT1 MICOS10 MID1 MIDN MIER1 MIMS1 MKLN1 MKRN1 MLH1 MLXIP MMD MME MMP14 MMP2 MOCS2 MORF4L2 MOV10 MPI MPRIP MRPL22 MRPL28 MRPS22 MRS2 MSH3 MSH6 MTA3 MTHFD1L MTHFD2 MTNAP1 MTURN MTUS1 MTX1 MXI1 MXRA7 MYC MYH10 MYL6 MYLK MYO1C MYO6 MYO7A MYOF NAA60 NACA NALCN NAP1L4 NAT9 NAXE NBPF11 NCSTN NDRG3 NDUFA10 NECTIN2 NEDD4L NEK2 NF2 NFATC4 NFE2L1 NFIA NFIC NIN NMT1 NOMO2 NOMO3 NOP2 NOVA2 NPTN NR2C2 NR2F1 NR3C1 NRP1 NRP2 NSD2 NSL1 NT5C2 NT5E NTAQ1 NTN4 NUCB1 NUCB2 NUDT5 NUMA1 NUMB NUMBL NUP214 NUP93 NUP98 NUPR1 NUTF2 NXN NXPE3 OBSL1 ODAD2 ODC1 OPTN OS9 OSBPL2 OSBPL9 OTUB1 OTUD5 OXA1L P2RY2 PA2G4 PABPC1 PABPN1 PACS2 PAFAH2 PAK4 PAM PANK2 PAPLN PAPOLA PAPSS2 PARD3 PAX8 PCDHGB7 PCSK7 PDE10A PDE2A PDE4DIP PDGFB PDIA3 PDLIM2 PDPR PEX10 PFDN1 PFDN6 PFKFB3 PGAP2 PHACTR4 PHF10 PHF23 PHKA1 PHTF2 PI4KB PIAS2 PIBF1 PICALM PIGG PIGN PIK3C2A PINLYP PISD PITRM1 PJA2 PLA2G12A PLAT PLD3 PLEC PLEKHA8 PLEKHG2 PLEKHG3 PLIN3 PLS3 PLSCR3 PLXNA4 PLXNB2 PMP22 PMS1 PMS2 PNISR PNKD POGZ POLA2 POLD4 POLR2E POLR2F POLR3D POLR3E POMT1 PPFIBP1 PPHLN1 PPIA PPIG PPP1CB PPP1R18 PPP2CA PPP2R1A PPP6R1 PPP6R3 PQBP1 PRDM5 PREPL PRICKLE3 PRKAB1 PRMT2 PROSER2 PRR13 PRTG PRXL2A PRXL2B PSEN1 PSMA4 PSMC2 PSMC3 PSMD1 PSMD7 PSME2 PSME3IP1 PTCD2 PTCHD4 PTEN PTPN12 PTPN18 PTPN21 PTPRF PTPRM PTPRS PWP1 PWWP2B PXN PYCR1 R3HCC1L RAB11A RAB11B RAB14 RAB1A RAB33B RAB3GAP1 RAB3GAP2 RAB3IP RAB43 RAB6A RABL6 RACK1 RAE1 RAN RANGAP1 RAP1GDS1 RAPGEF3 RARS2 RAVER2 RBBP7 RBBP8 RBFOX2 RBM12 RBM12B RBM14 RBM15 RBM3 RBM39 RBM4 RBM41 RBM42 RBM8A RBSN RCC2 REPIN1 REPS1 REV3L RGPD8 RGS3 RIC8A RIF1 RMP64 RNASE4 RNF114 RNF145 RNF167 RNF24 RNF6 RNH1 RNPS1 ROBO3 ROBO4 RPA3 RPAP3 RPF1 RPL10 RPL13 RPL15 RPL22 RPL23 RPL28 RPL31 RPL32 RPL36A RPS10-NUDT3 RPS19 RPS23 RPS24 RPS27L RPS6KB1 RPS9 RRBP1 RREB1 RRP12 RRP8 RSPO3 RUSC1 RUSC2 S100A16 SAR1B SBF2 SCAF8 SCAMP1 SCARB1 SCFD1 SCN9A SCP2 SDCBP SDHA SDHAF2 SEC16A SEC24D SEL1L3 SEMA3A SEMA4D SEMA6B SEPTIN6 SEPTIN8 SEPTIN9 SERF2 SET SETD4 SETDB2 SF1 SFXN1 SH2B1 SH3BP5 SH3D19 SH3KBP1 SHTN1 SIGIRR SIMC1 SIRT5 SIVA1 SLC10A3 SLC12A6 SLC12A9 SLC16A3 SLC16A4 SLC25A22 SLC25A23 SLC25A3 SLC25A38 SLC26A11 SLC29A1 SLC35A3 SLC35B1 SLC38A2 SLC38A9 SLC3A2 SLC43A2 SLC45A4 SLC46A1 SLCO2A1 SMAD5 SMAGP SMARCAL1 SMARCC2 SMARCE1 SMC6 SMIM29 SMN1 SNAPC2 SNRPE SNURF SNX11 SNX9 SOCS2 SOCS7 SP110 SPIRE1 SPTBN2 SQSTM1 SRPX SRSF10 SRSF5 SSR1 ST20-MTHFS ST7 STAT1 STAT6 STIL STK36 STMN1 STOML1 STRADA STRIP2 STT3A SUN2 SUPT6H SYDE2 SYNCRIP SYS1 TAF10 TAF12 TAFAZZIN TAP2 TARDBP TASOR2 TATDN3 TBCB TBCD TBL1XR1 TCN2 TEAD1 TENT4A TEP1 TEPSIN TFDP2 TFG TGFBRAP1 THAP12 THOC2 THRAP3 THSD1 TIMM13 TIMM50 TIPE3 TJP1 TJP2 TKT TLR3 TM9SF1 TMBIM1 TMBIM4 TMEM135 TMEM219 TMEM222 TMEM94 TMPO TNFRSF10B TNIP1 TNK2 TNPO3 TNRC6B TNS1 TOP6BL TP53I11 TP53I3 TPGS2 TPM1 TPM3 TPM4 TPRA1 TPST2 TPT1 TRAF4 TRAF6 TRAPPC13 TRAPPC2L TRIB1 TRIB2 TRIM16 TRIM2 TRIM46 TRIOBP TRPT1 TSC1 TSC22D4 TSEN34 TSHZ1 TSPAN3 TTC3 TTN TTPAL TUBGCP5 TUSC3 TXNL4A TXNRD2 TXNRD3 UACA UBAP2 UBE2D3 UBE2E3 UBE2G1 UBE2J2 UBE3A UBN1 UBTF UCK2 UFD1 UNG UNKL URGCP USHBP1 USP11 USP19 USP28 USP39 USP5 VAT1 VCP VDAC1 VEGFA VEPH1 VOPP1 VPS11 VPS35L VRK3 WAC WASHC1 WDR1 WDR18 WDR26 WDR37 WDR6 WDR62 WDR90 WDTC1 WEE1 WIPF1 WIPF2 WSB1 XPO1 YIPF1 YLPM1 YWHAZ ZBTB18 ZBTB24 ZBTB38 ZC3H18 ZCCHC14 ZCCHC2 ZDHHC7 ZDHHC8 ZFAND5 ZFAND6 ZFP1 ZFP62 ZFYVE1 ZFYVE26 ZGPAT ZKSCAN3 ZNF138 ZNF18 ZNF195 ZNF227 ZNF229 ZNF248 ZNF260 ZNF263 ZNF286A ZNF329 ZNF410 ZNF423 ZNF436 ZNF528 ZNF544 ZNF576 ZNF644 ZNF678 ZNF7 ZNF706 ZNF746 ZNF761 ZNF771 ZNF776 ZNF839 ZNF850 ZNRF1 ZSCAN26 ZSCAN32

Column: 12864_2026_13293_MOESM7_ESM.xlsx-06_DRIMSeq_Genes-symbol; 12864_2026_13293_MOESM7_ESM.xlsx-06_DRIMSeq_Genes-gene_symbol
Genes (1080): AAAS AAGAB ABCB7 ABHD17C ABI1 ACACA ACAD10 ACADSB ACIN1 ACLY ACO1 ACTN4 ACTR3 ACVR1 ADAMTS10 ADARB1 ADCY6 ADD1 ADGRA3 ADGRG1 ADNP AFTPH AGAP1 AGPAT1 AHCYL1 AHI1 AHSA1 AIG1 AK2 AK4 AK6 AKNA AKT1S1 ALDH1A1 ALDH1L2 ALDH3A2 ALG10B ALKBH5 ALMS1 AMOT ANKEF1 ANKRD11 ANKRD36 ANKRD6 ANO10 ANP32A ANXA11 AP2B1 AP3B1 APEH APLP2 APOL2 ARF1 ARFGEF2 ARHGAP23 ARHGAP45 ARHGDIA ARHGEF2 ARHGEF28 ARHGEF3 ARHGEF9 ARID5A ARL4A ARMC5 ARRB1 ARRB2 ARRDC2 ARVCF ASAH1 ASAH2B ASB9 ASPH ATMIN ATOSB ATP11C ATP13A3 ATP1B1 ATP5MF ATP6AP2 ATP6V0A1 ATP6V0E2 ATPSCKMT ATXN3 ATXN7 AURKA AUTS2 B3GALNT1 B4GALT2 BABAM2 BACE2 BAG6 BAIAP2 BANP BCAR1 BCLAF3 BID BIRC2 BLM BOLA2B BRAF BRCA1 BRD2 BRF1 BRIP1 BROX BSDC1 BSG BZW1 C18orf54 C1D C1orf159 C2CD2 C2CD3 C5orf24 C6orf89 CA12 CABYR CACNB3 CACYBP CALM1 CALU CAMSAP2 CANT1 CAPG CAPN5 CAPRIN2 CARD8 CARHSP1 CASP3 CAST CC2D2A CCAR1 CCAR2 CCBE1 CCDC142 CCDC15 CCDC18 CCDC25 CCDC88A CCND3 CCNJL CCNK CCNL2 CCSAP CD34 CD44 CDC42 CDK11B CDK14 CDK16 CDK17 CDK2 CDK5RAP2 CDK6 CELF1 CELF2 CELSR1 CEP68 CFP CHD4 CHD9 CHEK2 CIC CIRBP CIZ1 CLCN3 CLCN7 CLDN12 CLINT1 CLIP1 CLK1 CLN5 CLN8 CLSTN1 CLTC CMTM3 CNDP2 CNN3 CNOT6L CNOT7 CNTROB COMMD6 COMT COPZ1 COQ6 CORO1B CORO6 COX20 CPD CPNE1 CPSF1 CPT1B CRACR2B CSK CSNK1D CSNK1E CSRP1 CSTF3 CTBP1 CTDSP1 CTNNB1 CTNND1 CTNS CTSB CTSC CTSD CTSH CTSS CTSZ CUEDC1 CUL1 CUL4B CWC27 CXXC5 CYB5R3 CYBA CYCS CYLD CYRIB DBP DCAF13 DCAF7 DCP2 DDAH1 DDAH2 DDX3X DEAF1 DEDD DENND2B DENND5A DHFR DHRS7 DHX30 DIAPH1 DIMT1 DIRAS3 DISP1 DLG4 DLGAP4 DMTN DMXL2 DNAAF3 DNAJC21 DNAJC6 DNM2 DNMT1 DOCK6 DPH1 DPP3 DPY19L1 DROSHA DSE DST DUS2 DUSP6 DUT DYNC1H1 DYRK1B ECE1 EDF1 EDRF1 EEF1D EEIG1 EFCAB11 EGFL7 EHD1 EHMT2 EI24 EIF1AX EIF2A EIF3E EIF3F EIF3I EIF3L EIF4A1 EIF4E2 EIF4ENIF1 EIF4G1 EIF4G3 ELAC2 ELF2 ELOB ELOC ELP4 EMCN EML4 ENG ENO2 ENTPD1 ENTPD6 EOGT EPB41 EPB41L1 EPB41L2 EPC1 EPN1 ERBIN ERF ERG ESYT1 ETF1 ETFA ETFDH ETS2 EWSR1 EXD2 EXOC7 EXT2 FAH FAM107B FAM120C FAM13A FAM193A FAM227A FAM234A FAN1 FANCA FANCC FANCM FAS FBXL12 FBXL19 FBXO44 FBXW7 FGD4 FGFR1 FGFRL1 FHIP1B FKBP15 FLII FLNB FN1 FNIP1 FOXP1 FOXRED2 FYN G3BP1 GABARAP GANAB GAPDH GAPVD1 GAR1 GAS2L1 GATAD2A GCLC GDPD5 GEN1 GFM2 GGCX GGPS1 GIGYF2 GIPC1 GIT2 GLIS3 GNB1 GNB2 GNPDA2 GNPNAT1 GNPTG GOLGA2 GOLGA3 GOLGA4 GOSR2 GPAA1 GPBP1 GPI GPR161 GPRC5A GPSM2 GPX4 GPX8 GRK6 GSE1 GSN GSPT1 GTF2A2 GTF2I GTF2IRD2 GUCD1 H2AZ2 H3-3B HDAC6 HDAC7 HDAC8 HDGF HEATR1 HECTD1 HECTD4 HEXA HIPK1 HIPK3 HIVEP2 HLA-A HLA-B HMGA1 HNRNPA1 HNRNPA3 HNRNPAB HNRNPH1 HNRNPK HNRNPLL HNRNPUL1 HOMEZ HOOK3 HOPX HOXB3 HPS1 HPS5 HRH1 HSD11B1L HSPA5 HSPB1 HSPD1 HYAL1 HYOU1 IDH3B IER2 IFI16 IFT38 IGF2BP2 IGFBP2 IKBKE IL13RA1 ILF3 INTS3 INTS4 INTS6L IPO5 IRF1 IST1 ITCH ITGA3 ITGB4 ITPK1 ITPKB ITPR1 JADE3 JMJD1C JMJD8 KANK1 KAT5 KCNMA1 KCNMB3 KCNN3 KDM4B KDM5B KDM5C KIAA0930 KIAA1217 KIDINS220 KIF16B KIF1B KIF21B KIF22 KIF2A KIF3C KLC1 KLHL24 KPNA2 KRT8 LAMA4 LAS1L LEMD2 LENG8 LEPR LIG4 LIMS2 LMAN2 LMNA LRCH3 LRCH4 LRFN4 LRIG3 LRP8 LRRC32 LRRC37A LRRC41 LRRFIP1 LSM5 LTAP1 LYRM1 LYSMD4 LYVE1 MAFG MAGED2 MAN1B1 MAN2B2 MANSC1 MAP1A MAP3K20 MAP3K4 MAP3K7CL MAP4 MAP4K3 MAP7D1 MAPK14 MAPK3 MAPK8IP3 MARK2 MARK3 MAST4 MATN2 MATR3 MAZ MBD1 MBD3 MBNL1 MBTD1 MCCC2 MCM3AP MCM5 MCM7 MCM8 MCPH1 MDK ME2 MED13L MED16 MED21 MELK MEPCE MFGE8 MFN2 MGA MGAT1 MICOS10 MID1 MIDN MIER1 MIMS1 MKLN1 MKRN1 MLH1 MLXIP MMD MME MMP14 MMP2 MOCS2 MORF4L2 MOV10 MPI MPRIP MRPL22 MRPL28 MRPS22 MRS2 MSH3 MSH6 MTA3 MTHFD1L MTHFD2 MTNAP1 MTURN MTUS1 MTX1 MXI1 MXRA7 MYC MYH10 MYL6 MYLK MYO1C MYO6 MYO7A MYOF NAA60 NACA NALCN NAP1L4 NAT9 NAXE NBL1 NBPF11 NCSTN NDRG3 NDUFA10 NECTIN2 NEDD4L NEK2 NF2 NFATC4 NFE2L1 NFIA NFIC NIN NMT1 NOMO2 NOMO3 NOP2 NOVA2 NPTN NR2C2 NR2F1 NR3C1 NRP1 NRP2 NSD2 NSL1 NT5C2 NT5E NTAQ1 NTN4 NUCB1 NUCB2 NUDT5 NUMA1 NUMB NUMBL NUP214 NUP93 NUP98 NUPR1 NUTF2 NXN NXPE3 OBSL1 ODAD2 ODC1 OPTN OS9 OSBPL2 OSBPL9 OTUB1 OTUD5 OXA1L P2RY2 PA2G4 PABPC1 PABPN1 PACS2 PAFAH2 PAK4 PAM PANK2 PAPLN PAPOLA PAPSS2 PARD3 PAX8 PCDHGB7 PCSK7 PDE10A PDE2A PDE4DIP PDGFB PDIA3 PDLIM2 PDPR PEX10 PFDN1 PFDN6 PFKFB3 PGAP2 PHACTR4 PHF10 PHF23 PHKA1 PHTF2 PI4KB PIAS2 PIBF1 PICALM PIGG PIGN PIK3C2A PINLYP PISD PITRM1 PJA2 PLA2G12A PLAT PLD3 PLEC PLEKHA8 PLEKHG2 PLEKHG3 PLIN3 PLS3 PLSCR3 PLXNA4 PLXNB2 PMP22 PMS1 PMS2 PNISR PNKD POGZ POLA2 POLD4 POLR2E POLR2F POLR3D POLR3E POMT1 PPFIBP1 PPHLN1 PPIA PPIG PPP1CB PPP1R18 PPP2CA PPP2R1A PPP6R1 PPP6R3 PQBP1 PRDM5 PREPL PRICKLE3 PRKAB1 PRMT2 PROSER2 PRR13 PRTG PRXL2A PRXL2B PSEN1 PSMA4 PSMC2 PSMC3 PSMD1 PSMD7 PSME2 PSME3IP1 PTCD2 PTCHD4 PTEN PTPN12 PTPN18 PTPN21 PTPRF PTPRM PTPRS PWP1 PWWP2B PXN PYCR1 R3HCC1L RAB11A RAB11B RAB14 RAB1A RAB33B RAB3GAP1 RAB3GAP2 RAB3IP RAB43 RAB6A RABL6 RACK1 RAE1 RAN RANGAP1 RAP1GDS1 RAPGEF3 RARS2 RAVER2 RBBP7 RBBP8 RBFOX2 RBM12 RBM12B RBM14 RBM15 RBM3 RBM39 RBM4 RBM41 RBM42 RBM8A RBSN RCC2 REPIN1 REPS1 REV3L RGPD8 RGS3 RIC8A RIF1 RMP64 RNASE4 RNF114 RNF145 RNF167 RNF24 RNF6 RNH1 RNPS1 ROBO3 ROBO4 RPA3 RPAP3 RPF1 RPL10 RPL13 RPL15 RPL22 RPL23 RPL28 RPL31 RPL32 RPL36A RPS10-NUDT3 RPS19 RPS23 RPS24 RPS27L RPS6KB1 RPS9 RRBP1 RREB1 RRP12 RRP8 RSPO3 RUSC1 RUSC2 S100A16 SAR1B SBF2 SCAF8 SCAMP1 SCARB1 SCFD1 SCN9A SCP2 SDCBP SDHA SDHAF2 SEC16A SEC24D SEL1L3 SEMA3A SEMA4D SEMA6B SEPTIN6 SEPTIN8 SEPTIN9 SERF2 SET SETD4 SETDB2 SF1 SFXN1 SH2B1 SH3BP5 SH3D19 SH3KBP1 SHTN1 SIGIRR SIMC1 SIRT5 SIVA1 SLC10A3 SLC12A6 SLC12A9 SLC16A3 SLC16A4 SLC25A22 SLC25A23 SLC25A3 SLC25A38 SLC26A11 SLC29A1 SLC35A3 SLC35B1 SLC38A2 SLC38A9 SLC3A2 SLC43A2 SLC45A4 SLC46A1 SLCO2A1 SMAD5 SMAGP SMARCAL1 SMARCC2 SMARCE1 SMC6 SMIM29 SMN1 SNAPC2 SNRPE SNURF SNX11 SNX9 SOCS2 SOCS7 SP110 SPIRE1 SPTBN2 SQSTM1 SRPX SRSF10 SRSF5 SSR1 ST20-MTHFS ST7 STAT1 STAT6 STIL STK36 STMN1 STOML1 STRADA STRIP2 STT3A SUN2 SUPT6H SYDE2 SYNCRIP SYS1 TAF10 TAF12 TAFAZZIN TAP2 TARDBP TASOR2 TATDN3 TBCB TBCD TBL1XR1 TCN2 TEAD1 TENT4A TEP1 TEPSIN TFDP2 TFG TGFBRAP1 THAP12 THOC2 THRAP3 THSD1 TIMM13 TIMM50 TIPE3 TJP1 TJP2 TKT TLR3 TM9SF1 TMBIM1 TMBIM4 TMEM135 TMEM219 TMEM222 TMEM94 TMPO TNFRSF10B TNIP1 TNK2 TNPO3 TNRC6B TNS1 TOP6BL TP53I11 TP53I3 TPGS2 TPM1 TPM3 TPM4 TPRA1 TPST2 TPT1 TRAF4 TRAF6 TRAPPC13 TRAPPC2L TRIB1 TRIB2 TRIM16 TRIM2 TRIM46 TRIOBP TRPT1 TSC1 TSC22D4 TSEN34 TSHZ1 TSPAN3 TTC3 TTN TTPAL TUBGCP5 TUSC3 TXNL4A TXNRD2 TXNRD3 UACA UBAP2 UBE2D3 UBE2E3 UBE2G1 UBE2J2 UBE3A UBN1 UBTF UCK2 UFD1 UNG UNKL URGCP USHBP1 USP11 USP19 USP28 USP39 USP5 VAT1 VCP VDAC1 VEGFA VEPH1 VOPP1 VPS11 VPS35L VRK3 WAC WASHC1 WDR1 WDR18 WDR26 WDR37 WDR6 WDR62 WDR90 WDTC1 WEE1 WIPF1 WIPF2 WSB1 XPO1 YIPF1 YLPM1 YWHAZ ZBTB18 ZBTB24 ZBTB38 ZC3H18 ZCCHC14 ZCCHC2 ZDHHC7 ZDHHC8 ZFAND5 ZFAND6 ZFP1 ZFP62 ZFYVE1 ZFYVE26 ZGPAT ZKSCAN3 ZNF138 ZNF18 ZNF195 ZNF227 ZNF229 ZNF248 ZNF260 ZNF263 ZNF286A ZNF329 ZNF410 ZNF423 ZNF436 ZNF528 ZNF544 ZNF576 ZNF644 ZNF678 ZNF7 ZNF706 ZNF746 ZNF761 ZNF771 ZNF776 ZNF839 ZNF850 ZNRF1 ZSCAN26 ZSCAN32

Column: 12864_2026_13293_MOESM7_ESM.xlsx-07_DRIMSeq_Transcripts-ensgene; 12864_2026_13293_MOESM7_ESM.xlsx-07_DRIMSeq_Transcripts-gene_id; 12864_2026_13293_MOESM7_ESM.xlsx-07_DRIMSeq_Transcripts-gencode_gene_id
Genes (918): AAAS AAGAB ABCB7 ABHD17C ACACA ACAD10 ACADSB ACIN1 ACO1 ACTN4 ACTR3 ACVR1 ADAMTS10 ADARB1 ADCY6 ADD1 ADGRG1 ADNP AGAP1 AGPAT1 AHCYL1 AHI1 AHSA1 AIG1 AK2 AK4 AKNA AKT1S1 ALDH1A1 ALDH1L2 ALDH3A2 ALG10B ALKBH5 ALMS1 AMOT ANKRD36 ANKRD6 ANO10 ANP32A ANXA11 AP2B1 AP3B1 APEH APLP2 APOL2 ARF1 ARFGEF2 ARHGAP23 ARHGAP45 ARHGDIA ARHGEF2 ARHGEF3 ARID5A ARMC5 ARRB1 ARRDC2 ARVCF ASAH1 ASAH2B ASPH ATOSB ATP13A3 ATP1B1 ATP5MF ATP6AP2 ATP6V0A1 ATP6V0E2 ATPSCKMT AURKA B3GALNT1 B4GALT2 BABAM2 BACE2 BAIAP2 BANP BCAR1 BCLAF3 BID BLM BOLA2B BRAF BRCA1 BRD2 BRF1 BSDC1 BZW1 C18orf54 C1D C2CD2 C5orf24 CA12 CACNB3 CALM1 CALU CAMSAP2 CANT1 CAPG CAPN5 CARD8 CARHSP1 CASP3 CC2D2A CCAR1 CCAR2 CCBE1 CCDC142 CCDC15 CCDC18 CCDC25 CCDC88A CCND3 CCNJL CCNK CCNL2 CCSAP CD34 CD44 CDC42 CDK11B CDK14 CDK16 CDK17 CDK2 CDK5RAP2 CDK6 CDKL5 CELF2 CELSR1 CFP CHD4 CHD9 CIC CIZ1 CLCN3 CLCN7 CLINT1 CLIP1 CLK1 CLN5 CLSTN1 CLTC CMTM3 CNDP2 CNOT6L CNOT7 CNTROB COMMD6 COMT COPZ1 COQ6 CORO1B CORO6 COX20 CPD CPNE1 CPSF1 CPT1B CRACR2B CSK CSNK1D CSNK1E CSRP1 CSTF3 CTBP1 CTDSP1 CTNNB1 CTNND1 CTSB CTSC CTSD CTSH CTSS CTSZ CUEDC1 CUL4B CWC27 CXXC5 CYB5R3 CYBA CYCS CYLD CYRIB DBP DCAF13 DCAF7 DCP2 DDAH1 DDAH2 DDX3X DEAF1 DEDD DENND5A DHFR DHRS7 DHX30 DIMT1 DISP1 DLG4 DLGAP4 DMTN DMXL2 DNAAF3 DNAJC11 DNAJC21 DNM2 DOCK6 DPH1 DPP3 DPY19L1 DROSHA DSE DST DUS2 DUSP6 DUT DYNC1H1 DYRK1B ECE1 EDF1 EDRF1 EEF1D EEIG1 EGFL7 EHD1 EHMT2 EI24 EIF1AX EIF2A EIF3E EIF3F EIF3I EIF3L EIF4A1 EIF4E2 EIF4ENIF1 EIF4G1 EIF4G3 ELAC2 ELF2 ELOB ELOC ELP4 EMCN EML4 ENG ENO2 ENTPD6 EOGT EPC1 ERF ERG ESYT1 ETF1 ETFA ETFDH ETS2 EWSR1 EXD2 EXOC7 EXT2 FAH FAM107B FAM13A FAM193A FAM227A FAM234A FANCC FANCM FBXL19 FBXO32 FBXO44 FGD4 FGFR1 FGFRL1 FHIP1B FKBP15 FLII FLNB FN1 FNIP1 FYN G3BP1 GABARAP GANAB GAPDH GAPVD1 GAR1 GATAD2A GCLC GDPD5 GEN1 GFM2 GGCX GGPS1 GIGYF2 GIPC1 GLIS3 GNB1 GNPNAT1 GNPTG GOLGA2 GOLGA4 GPAA1 GPBP1 GPI GPR161 GPRC5A GPSM2 GPX4 GPX8 GRK6 GSE1 GSN GSPT1 GTF2A2 GTF2I GTF2IRD2 GUCD1 H3-3B HDAC7 HDGF HEATR1 HEXA HIPK1 HIPK3 HLA-B HMGA1 HNRNPA1 HNRNPA3 HNRNPK HNRNPUL1 HOMEZ HOOK3 HOPX HOXB3 HPS1 HPS5 HRH1 HSD11B1L HSPA5 HSPB1 HSPD1 HYAL1 HYOU1 IDH3B IER2 IFI16 IFT38 IGF2BP2 IGFBP2 IL13RA1 ILF3 INTS3 INTS4 INTS6L IPO5 IRF1 IST1 ITGA3 ITGB4 ITPK1 ITPR1 JADE3 JMJD1C JMJD8 KCNMA1 KCNMB3 KCNN3 KDM4B KDM5B KDM5C KIAA0930 KIAA1217 KIDINS220 KIF1B KIF21B KIF22 KIF3C KLC1 KLHL24 KRT8 LAMA4 LAS1L LEMD2 LENG8 LIG4 LIMS2 LMAN2 LMNA LRCH4 LRIG3 LRRC32 LRRC37A LRRC37A2 LRRC41 LRRFIP1 LSM5 LTAP1 LY75-CD302 LYRM1 LYSMD4 LYVE1 MAFG MAGED2 MAN1B1 MAN2B2 MANSC1 MAP1A MAP3K4 MAP3K7CL MAP4 MAP4K3 MAP7D1 MAPK14 MAPK3 MAPK8IP3 MATN2 MATR3 MAZ MBD1 MBD3 MBNL1 MBTD1 MCM3AP MCM5 MCM7 MCM8 MCPH1 MDK ME2 MED13L MED16 MED21 MEPCE MFGE8 MGA MGAT1 MICOS10 MIDN MIER1 MIMS1 MKLN1 MKRN1 MLH1 MLXIP MMD MMP14 MMP2 MOCS2 MORF4L2 MOV10 MPI MRPL22 MRS2 MSH3 MSH6 MTA3 MTHFD1L MTURN MTUS1 MTX1 MXI1 MXRA7 MYL6 MYO1C MYO6 MYO7A MYOF NAA60 NACA NALCN NAP1L4 NAT9 NAXE NBPF11 NDRG3 NDUFA10 NECTIN2 NEDD4L NEK2 NF2 NFE2L1 NFIC NIN NMT1 NOMO2 NOMO3 NOP2 NOVA2 NPTN NR2C2 NR2F1 NRP2 NSD2 NSL1 NT5C2 NT5E NUCB1 NUCB2 NUDT5 NUMB NUMBL NUP214 NUP93 NUPR1 NUTF2 NXN OBSL1 ODAD2 ODC1 OPTN OS9 OSBPL2 OSBPL9 OTUB1 OTUD5 OXA1L PA2G4 PABPC1 PABPN1 PACS2 PAFAH2 PAK4 PAM PANK2 PAPOLA PAPSS2 PCDHGB7 PCSK7 PDE10A PDE2A PDE4DIP PDGFB PDIA3 PDLIM2 PDPR PEX10 PFDN1 PFDN6 PFKFB3 PFKL PGAP2 PHACTR4 PHF10 PHF23 PHTF2 PI4KB PIAS2 PIBF1 PICALM PIGG PIK3C2A PINLYP PISD PITRM1 PJA2 PLAT PLD3 PLEC PLEKHG2 PLEKHG3 PLIN3 PLS3 PLSCR3 PLXNA4 PLXNB2 PMP22 PMS2 PNKD POGZ POLA2 POLD4 POLR2E POLR2F POLR3D POLR3E PPFIBP1 PPFIBP2 PPHLN1 PPIA PPIG PPP1CB PPP1R18 PPP2CA PPP2R1A PPP6R1 PPP6R3 PQBP1 PREPL PRKAB1 PROSER2 PRR13 PRTG PRXL2A PSMA4 PSMC2 PSMC3 PSMD1 PSMD11 PSMD7 PSME2 PSME3IP1 PTCHD4 PTEN PTPN12 PTPN18 PTPN21 PTPRF PTPRM PTPRS PWP1 PXN PYCR1 R3HCC1L RAB11A RAB11B RAB14 RAB1A RAB33B RAB3GAP1 RAB3IP RAB43 RAB6A RABL6 RACK1 RAE1 RAN RANGAP1 RAP1GDS1 RARS2 RAVER2 RBBP7 RBM12B RBM15 RBM3 RBM39 RBM4 RBM41 RBM42 RBM8A RBSN RCC2 REPIN1 REV3L RGPD8 RIC8A RIF1 RMP64 RNASE4 RNF114 RNF145 RNF167 RNF6 RNPS1 ROBO3 ROBO4 RPAP3 RPF1 RPL10 RPL13 RPL15 RPL22 RPL23 RPL28 RPL31 RPL32 RPL36A RPS10-NUDT3 RPS19 RPS23 RPS24 RPS27L RPS6KB1 RPS9 RRBP1 RREB1 RRP12 RRP8 RSPO3 RUSC1 RUSC2 S100A16 SAR1B SCAF8 SCAMP1 SCARB1 SCFD1 SCN9A SCP2 SDCBP SDHA SEC16A SEC24D SEL1L3 SEMA3A SEMA4D SEMA6B SEPTIN6 SEPTIN8 SEPTIN9 SERF2 SET SETD4 SETDB2 SF1 SFXN1 SH2B1 SH3BP5 SH3D19 SH3KBP1 SHTN1 SIGIRR SIRT5 SLC12A6 SLC12A9 SLC16A3 SLC16A4 SLC19A1 SLC25A22 SLC25A23 SLC25A3 SLC25A38 SLC26A11 SLC29A1 SLC35B1 SLC38A2 SLC38A9 SLC3A2 SLC43A2 SLC45A4 SLC46A1 SLCO2A1 SMAD5 SMAGP SMARCAL1 SMARCC2 SMARCE1 SMC6 SMIM29 SMN1 SNAPC2 SNRPE SNURF SNX9 SOCS2 SOCS7 SPIRE1 SPTBN2 SQSTM1 SRPX SRSF10 SRSF5 SSR1 ST20-MTHFS ST7 ST8SIA4 STAT6 STIL STK36 STMN1 STOML1 STRADA STRIP2 STT3A SUPT6H SYDE2 SYNCRIP SYS1 TAF10 TAF12 TAFAZZIN TAP2 TARDBP TASOR2 TBCB TBCD TBL1XR1 TCN2 TEAD1 TENT4A TEP1 TEPSIN TFDP2 TFG TGFBRAP1 THAP12 THAP2 THOC2 THRAP3 THSD1 TIMM13 TIMM50 TIPE3 TJP1 TJP2 TKT TM9SF1 TMBIM4 TMCO1 TMEM135 TMEM219 TMEM222 TMEM94 TMPO TNFRSF10B TNIP1 TNK2 TNRC6B TP53I3 TPGS2 TPM1 TPM3 TPM4 TPRA1 TPST2 TPT1 TRAF4 TRAF6 TRAPPC13 TRAPPC2L TRIB1 TRIB2 TRIM16 TRIM46 TRIOBP TSC1 TSC22D4 TSEN34 TSHZ1 TSPAN3 TTC3 TTPAL TUBGCP5 TUSC3 TXNL4A TXNRD2 TXNRD3 UACA UBAP2 UBE2D3 UBE2E3 UBE2G1 UBE2J2 UBE2K UBE3A UBN1 UBTF UCK2 UFD1 UNG URGCP USHBP1 USP11 USP28 USP39 USP5 VAT1 VCP VDAC1 VOPP1 VPS11 VRK3 WAC WASHC1 WDR18 WDR26 WDR6 WDR62 WDR90 WDTC1 WEE1 WIPF2 WSB1 XPO1 YIPF1 YLPM1 YWHAZ ZBTB18 ZBTB24 ZBTB38 ZC3H18 ZCCHC14 ZCCHC2 ZDHHC7 ZDHHC8 ZFAND5 ZFAND6 ZFP62 ZFYVE1 ZKSCAN3 ZNF18 ZNF195 ZNF227 ZNF229 ZNF233 ZNF248 ZNF260 ZNF277 ZNF286A ZNF329 ZNF410 ZNF423 ZNF436 ZNF528 ZNF576 ZNF644 ZNF678 ZNF7 ZNF706 ZNF746 ZNF761 ZNF771 ZNF776 ZNF839 ZNF850 ZNRF1 ZSCAN26 ZSCAN32

Column: 12864_2026_13293_MOESM7_ESM.xlsx-07_DRIMSeq_Transcripts-symbol; 12864_2026_13293_MOESM7_ESM.xlsx-07_DRIMSeq_Transcripts-gene_symbol
Genes (920): AAAS AAGAB ABCB7 ABHD17C ACACA ACAD10 ACADSB ACIN1 ACO1 ACTN4 ACTR3 ACVR1 ADAMTS10 ADARB1 ADCY6 ADD1 ADGRG1 ADNP AGAP1 AGPAT1 AHCYL1 AHI1 AHSA1 AIG1 AK2 AK4 AKNA AKT1S1 ALDH1A1 ALDH1L2 ALDH3A2 ALG10B ALKBH5 ALMS1 AMOT ANKRD36 ANKRD6 ANO10 ANP32A ANXA11 AP2B1 AP3B1 APEH APLP2 APOL2 ARF1 ARFGEF2 ARHGAP23 ARHGAP45 ARHGDIA ARHGEF2 ARHGEF3 ARID5A ARMC5 ARRB1 ARRDC2 ARVCF ASAH1 ASAH2B ASPH ATOSB ATP13A3 ATP1B1 ATP5MF ATP6AP2 ATP6V0A1 ATP6V0E2 ATPSCKMT AURKA B3GALNT1 B4GALT2 BABAM2 BACE2 BAIAP2 BANP BCAR1 BCLAF3 BID BLM BOLA2B BRAF BRCA1 BRD2 BRF1 BSDC1 BZW1 C18orf54 C1D C2CD2 C5orf24 CA12 CACNB3 CALM1 CALU CAMSAP2 CANT1 CAPG CAPN5 CARD8 CARHSP1 CASP3 CAST CC2D2A CCAR1 CCAR2 CCBE1 CCDC142 CCDC15 CCDC18 CCDC25 CCDC88A CCND3 CCNJL CCNK CCNL2 CCSAP CD34 CD44 CDC42 CDK11B CDK14 CDK16 CDK17 CDK2 CDK5RAP2 CDK6 CDKL5 CELF2 CELSR1 CFP CHD4 CHD9 CIC CIZ1 CLCN3 CLCN7 CLINT1 CLIP1 CLK1 CLN5 CLSTN1 CLTC CMTM3 CNDP2 CNOT6L CNOT7 CNTROB COMMD6 COMT COPZ1 COQ6 CORO1B CORO6 COX20 CPD CPNE1 CPSF1 CPT1B CRACR2B CSK CSNK1D CSNK1E CSRP1 CSTF3 CTBP1 CTDSP1 CTNNB1 CTNND1 CTSB CTSC CTSD CTSH CTSS CTSZ CUEDC1 CUL4B CWC27 CXXC5 CYB5R3 CYBA CYCS CYLD CYRIB DBP DCAF13 DCAF7 DCP2 DDAH1 DDAH2 DDX3X DEAF1 DEDD DENND5A DHFR DHRS7 DHX30 DIMT1 DISP1 DLG4 DLGAP4 DMTN DMXL2 DNAAF3 DNAJC11 DNAJC21 DNM2 DOCK6 DPH1 DPP3 DPY19L1 DROSHA DSE DST DUS2 DUSP6 DUT DYNC1H1 DYRK1B ECE1 EDF1 EDRF1 EEF1D EEIG1 EGFL7 EHD1 EHMT2 EI24 EIF1AX EIF2A EIF3E EIF3F EIF3I EIF3L EIF4A1 EIF4E2 EIF4ENIF1 EIF4G1 EIF4G3 ELAC2 ELF2 ELOB ELOC ELP4 EMCN EML4 ENG ENO2 ENTPD6 EOGT EPC1 ERF ERG ESYT1 ETF1 ETFA ETFDH ETS2 EWSR1 EXD2 EXOC7 EXT2 FAH FAM107B FAM13A FAM193A FAM227A FAM234A FANCC FANCM FBXL19 FBXO32 FBXO44 FGD4 FGFR1 FGFRL1 FHIP1B FKBP15 FLII FLNB FN1 FNIP1 FYN G3BP1 GABARAP GANAB GAPDH GAPVD1 GAR1 GATAD2A GCLC GDPD5 GEN1 GFM2 GGCX GGPS1 GIGYF2 GIPC1 GLIS3 GNB1 GNPNAT1 GNPTG GOLGA2 GOLGA4 GPAA1 GPBP1 GPI GPR161 GPRC5A GPSM2 GPX4 GPX8 GRK6 GSE1 GSN GSPT1 GTF2A2 GTF2I GTF2IRD2 GUCD1 H3-3B HDAC7 HDGF HEATR1 HEXA HIPK1 HIPK3 HLA-B HMGA1 HNRNPA1 HNRNPA3 HNRNPK HNRNPUL1 HOMEZ HOOK3 HOPX HOXB3 HPS1 HPS5 HRH1 HSD11B1L HSPA5 HSPB1 HSPD1 HYAL1 HYOU1 IDH3B IER2 IFI16 IFT38 IGF2BP2 IGFBP2 IL13RA1 ILF3 INTS3 INTS4 INTS6L IPO5 IRF1 IST1 ITGA3 ITGB4 ITPK1 ITPR1 JADE3 JMJD1C JMJD8 KCNMA1 KCNMB3 KCNN3 KDM4B KDM5B KDM5C KIAA0930 KIAA1217 KIDINS220 KIF1B KIF21B KIF22 KIF3C KLC1 KLHL24 KRT8 LAMA4 LAS1L LEMD2 LENG8 LIG4 LIMS2 LMAN2 LMNA LRCH4 LRIG3 LRRC32 LRRC37A LRRC37A2 LRRC41 LRRFIP1 LSM5 LTAP1 LY75-CD302 LYRM1 LYSMD4 LYVE1 MAFG MAGED2 MAN1B1 MAN2B2 MANSC1 MAP1A MAP3K4 MAP3K7CL MAP4 MAP4K3 MAP7D1 MAPK14 MAPK3 MAPK8IP3 MATN2 MATR3 MAZ MBD1 MBD3 MBNL1 MBTD1 MCM3AP MCM5 MCM7 MCM8 MCPH1 MDK ME2 MED13L MED16 MED21 MEPCE MFGE8 MGA MGAT1 MICOS10 MIDN MIER1 MIMS1 MKLN1 MKRN1 MLH1 MLXIP MMD MMP14 MMP2 MOCS2 MORF4L2 MOV10 MPI MRPL22 MRS2 MSH3 MSH6 MTA3 MTHFD1L MTURN MTUS1 MTX1 MXI1 MXRA7 MYL6 MYO1C MYO6 MYO7A MYOF NAA60 NACA NALCN NAP1L4 NAT9 NAXE NBL1 NBPF11 NDRG3 NDUFA10 NECTIN2 NEDD4L NEK2 NF2 NFE2L1 NFIC NIN NMT1 NOMO2 NOMO3 NOP2 NOVA2 NPTN NR2C2 NR2F1 NRP2 NSD2 NSL1 NT5C2 NT5E NUCB1 NUCB2 NUDT5 NUMB NUMBL NUP214 NUP93 NUPR1 NUTF2 NXN OBSL1 ODAD2 ODC1 OPTN OS9 OSBPL2 OSBPL9 OTUB1 OTUD5 OXA1L PA2G4 PABPC1 PABPN1 PACS2 PAFAH2 PAK4 PAM PANK2 PAPOLA PAPSS2 PCDHGB7 PCSK7 PDE10A PDE2A PDE4DIP PDGFB PDIA3 PDLIM2 PDPR PEX10 PFDN1 PFDN6 PFKFB3 PFKL PGAP2 PHACTR4 PHF10 PHF23 PHTF2 PI4KB PIAS2 PIBF1 PICALM PIGG PIK3C2A PINLYP PISD PITRM1 PJA2 PLAT PLD3 PLEC PLEKHG2 PLEKHG3 PLIN3 PLS3 PLSCR3 PLXNA4 PLXNB2 PMP22 PMS2 PNKD POGZ POLA2 POLD4 POLR2E POLR2F POLR3D POLR3E PPFIBP1 PPFIBP2 PPHLN1 PPIA PPIG PPP1CB PPP1R18 PPP2CA PPP2R1A PPP6R1 PPP6R3 PQBP1 PREPL PRKAB1 PROSER2 PRR13 PRTG PRXL2A PSMA4 PSMC2 PSMC3 PSMD1 PSMD11 PSMD7 PSME2 PSME3IP1 PTCHD4 PTEN PTPN12 PTPN18 PTPN21 PTPRF PTPRM PTPRS PWP1 PXN PYCR1 R3HCC1L RAB11A RAB11B RAB14 RAB1A RAB33B RAB3GAP1 RAB3IP RAB43 RAB6A RABL6 RACK1 RAE1 RAN RANGAP1 RAP1GDS1 RARS2 RAVER2 RBBP7 RBM12B RBM15 RBM3 RBM39 RBM4 RBM41 RBM42 RBM8A RBSN RCC2 REPIN1 REV3L RGPD8 RIC8A RIF1 RMP64 RNASE4 RNF114 RNF145 RNF167 RNF6 RNPS1 ROBO3 ROBO4 RPAP3 RPF1 RPL10 RPL13 RPL15 RPL22 RPL23 RPL28 RPL31 RPL32 RPL36A RPS10-NUDT3 RPS19 RPS23 RPS24 RPS27L RPS6KB1 RPS9 RRBP1 RREB1 RRP12 RRP8 RSPO3 RUSC1 RUSC2 S100A16 SAR1B SCAF8 SCAMP1 SCARB1 SCFD1 SCN9A SCP2 SDCBP SDHA SEC16A SEC24D SEL1L3 SEMA3A SEMA4D SEMA6B SEPTIN6 SEPTIN8 SEPTIN9 SERF2 SET SETD4 SETDB2 SF1 SFXN1 SH2B1 SH3BP5 SH3D19 SH3KBP1 SHTN1 SIGIRR SIRT5 SLC12A6 SLC12A9 SLC16A3 SLC16A4 SLC19A1 SLC25A22 SLC25A23 SLC25A3 SLC25A38 SLC26A11 SLC29A1 SLC35B1 SLC38A2 SLC38A9 SLC3A2 SLC43A2 SLC45A4 SLC46A1 SLCO2A1 SMAD5 SMAGP SMARCAL1 SMARCC2 SMARCE1 SMC6 SMIM29 SMN1 SNAPC2 SNRPE SNURF SNX9 SOCS2 SOCS7 SPIRE1 SPTBN2 SQSTM1 SRPX SRSF10 SRSF5 SSR1 ST20-MTHFS ST7 ST8SIA4 STAT6 STIL STK36 STMN1 STOML1 STRADA STRIP2 STT3A SUPT6H SYDE2 SYNCRIP SYS1 TAF10 TAF12 TAFAZZIN TAP2 TARDBP TASOR2 TBCB TBCD TBL1XR1 TCN2 TEAD1 TENT4A TEP1 TEPSIN TFDP2 TFG TGFBRAP1 THAP12 THAP2 THOC2 THRAP3 THSD1 TIMM13 TIMM50 TIPE3 TJP1 TJP2 TKT TM9SF1 TMBIM4 TMCO1 TMEM135 TMEM219 TMEM222 TMEM94 TMPO TNFRSF10B TNIP1 TNK2 TNRC6B TP53I3 TPGS2 TPM1 TPM3 TPM4 TPRA1 TPST2 TPT1 TRAF4 TRAF6 TRAPPC13 TRAPPC2L TRIB1 TRIB2 TRIM16 TRIM46 TRIOBP TSC1 TSC22D4 TSEN34 TSHZ1 TSPAN3 TTC3 TTPAL TUBGCP5 TUSC3 TXNL4A TXNRD2 TXNRD3 UACA UBAP2 UBE2D3 UBE2E3 UBE2G1 UBE2J2 UBE2K UBE3A UBN1 UBTF UCK2 UFD1 UNG URGCP USHBP1 USP11 USP28 USP39 USP5 VAT1 VCP VDAC1 VOPP1 VPS11 VRK3 WAC WASHC1 WDR18 WDR26 WDR6 WDR62 WDR90 WDTC1 WEE1 WIPF2 WSB1 XPO1 YIPF1 YLPM1 YWHAZ ZBTB18 ZBTB24 ZBTB38 ZC3H18 ZCCHC14 ZCCHC2 ZDHHC7 ZDHHC8 ZFAND5 ZFAND6 ZFP62 ZFYVE1 ZKSCAN3 ZNF18 ZNF195 ZNF227 ZNF229 ZNF233 ZNF248 ZNF260 ZNF277 ZNF286A ZNF329 ZNF410 ZNF423 ZNF436 ZNF528 ZNF576 ZNF644 ZNF678 ZNF7 ZNF706 ZNF746 ZNF761 ZNF771 ZNF776 ZNF839 ZNF850 ZNRF1 ZSCAN26 ZSCAN32
